Paper: PMC11526681
Gene lists read by software from the paper's tables and supplementary files (Rummagene). Names were converted to human gene symbols, whatever the organism studied; row order is not kept.

Column: 13058_2024_Article_1900.nxml-Table_1-Gene
Genes (24): ADCY4, ADCY5, ADRB2, AKAP7, AKAP8, CAMK2B, DUSP6, GNAS, GNB1, GNG11, GNG7, LIPE, PDE1A, PDE2A, PDE4B, PDE9A, PPARG, PTGER4, PTGS2, RAPGEF3, RGS2, RYR3, S1PR1, SRC

Column: 13058_2024_1900_MOESM7_ESM.xlsx-Supp_Table_5-Supp_Table_5_Genes_significantly_differentially_expressed_between_lunminal_A_ILC
Genes (957): AASDHPPT, ABCA3, ABCA6, ABCA8, ABCA9, ABCB1, ABCC1, ABCF3, ABHD12, ACACB, ACAT1, ACLY, ACOT7, ACP2, ACP5, ACSM5, ACVRL1, ADAM19, ADAMTS1, ADAT1, ADCY4, ADCY5, ADH1A, ADH1B, ADHFE1, ADIPOR2, ADRB2, AIFM1, AIMP2, AKAP19, AKAP7, AKAP8, AKR7A3, ALDH1A1, ALDH1A2, ALDH1B1, ALDH1L1, ALDH2, ALDOA, ALG3, ALPK2, AMZ1, AMZ2, ANGPTL1, ANK2, ANKDD1A, ANKRD29, ANKRD35, ANO1, ANO10, ANXA1, ANXA3, AOC3, AOX1, AP1B1, APLN, APLP1, APLP2, AQP1, AQP7, AQP9, ARAP3, ARF3, ARFGEF2, ARGLU1, ARHGAP15, ARHGAP19, ARL4A, ARL6IP1, ARMCX6, ARSB, ASPA, ATOH8, ATP2A2, ATP6AP1, ATP6V0A1, ATP6V0B, ATP6V1A, ATP6V1B2, ATP6V1H, BAMBI, BBOX1, BCAP31, BCAR3, BCAS4, BCAT1, BCL11A, BHLHE22, BHMT2, BIN1, BMP1, BOC, BOP1, BRI3BP, BST2, BTG2, BTNL9, BTRC, C14orf180, C1QBP, C1QTNF4, C1QTNF7, C2CD2, C3, C5orf46, C7, C8orf33, C8orf34, C8orf76, C9orf85, CA4, CA9, CACHD1, CAMK2B, CAPN1, CAPN11, CAPN5, CASQ2, CAV1, CAV2, CBLN4, CBX2, CBX7, CCDC3, CCDC69, CCL19, CCL21, CCNB1IP1, CCNF, CD1D, CD300LG, CD34, CD40LG, CD55, CD79B, CDC14B, CDC42EP5, CDC42SE1, CDH1, CDH2, CDH5, CDHR3, CDK5R1, CDKN1C, CDKN2C, CDO1, CDR2, CEBPA, CEBPD, CELSR2, CEP85, CFD, CFLAR, CHCHD10, CHD7, CHN1, CHST1, CHST7, CIAPIN1, CIB2, CIDEA, CIDEC, CITED2, CKMT2, CLDN11, CLDN15, CLDN5, CLEC14A, CLEC1A, CLEC3B, CLEC5A, CLIC2, CLIC5, CLIP1, CMC1, CMC2, CMKLR1, CMTM4, CNDP2, CNEP1R1, CNGA1, CNRIP1, CNTFR, CNTN2, CNTNAP2, COL10A1, COL11A1, COL12A1, COL14A1, COL17A1, COL5A3, COMMD6, COQ7, COQ9, CORIN, COX19, COX4I2, COX6A1, COX6C, COX7A1, CPEB1, CPSF4, CPT2, CPZ, CRLF1, CRTAC1, CRY2, CRYAB, CSGALNACT1, CSMD2, CSRP2, CST1, CTSG, CUTC, CX3CL1, CYB561, CYB5R2, CYC1, CYFIP2, CYGB, CYP27A1, CYP27B1, CYTH3, CYTL1, CYYR1, DBNDD1, DCBLD1, DCTN5, DDX10, DEFB1, DIO1, DISP2, DLG2, DLK2, DLL1, DMRT2, DNAAF11, DNAAF19, DNAJA3, DNAJB11, DNAJC3, DNAJC5, DNAL1, DNASE1L3, DNASE2, DNM3, DPP3, DPT, DPY19L1, DPYSL2, DTNA, DUSP6, DYNC1H1, DYNLL2, DYNLT3, EARS2, EBF3, ECE2, ECM1, ECSCR, EDC4, EDN3, EDNRB, EEF1A2, EEF1B2, EEIG1, EFNB2, EFR3A, EFR3B, EGFR, EGR1, EIF2AK1, EIF3G, EIF3H, EIF3K, EIF3L, EIF4G1, EIF4G3, ELL3, ELMO2, ELN, EMCN, ENG, ENO1, ENO2, EPHB1, EPHB6, EPYC, ERAL1, ESAM, ESM1, ESR1, ETS2, EXOSC6, F10, F2RL2, FABP4, FADS1, FADS2, FAHD1, FAM107A, FAM110D, FAM13A, FAM162B, FAM171A1, FAM180B, FAM43A, FAM43B, FAM89A, FANCE, FASN, FASTKD5, FBLN5, FBLN7, FBXL16, FCER1A, FCRLB, FDCSP, FGD1, FGF10, FGFBP2, FGL2, FHL5, FKBP4, FLNB, FLT3LG, FMO2, FMOD, FN1, FOLR1, FOSB, FOXC1, FOXS1, FREM1, FRMD4A, FRZB, FSIP1, FXYD1, FZD6, FZD7, G0S2, G6PD, GABRP, GALE, GALNT1, GALT, GAS7, GDF10, GDF9, GDPD5, GEM, GEMIN6, GFOD2, GIMAP1, GIMAP6, GIMAP7, GIMAP8, GINS2, GJA1, GJA4, GJB2, GLDC, GLI2, GLIS3, GLRB, GMFG, GNAS, GNB1, GNG11, GNG7, GNS, GOT2, GPAM, GPBAR1, GPC3, GPD1, GPHN, GPIHBP1, GPR146, GPX3, GRAP, GRHL2, GRM8, GSN, GSPT1, GSS, GSTM4, GSTP1, GTF3C1, GYPC, HAPLN1, HAPSTR1, HBA2, HDIP1, HEATR3, HEPACAM, HEPH, HINT1, HLF, HM13, HMBS, HMGB3, HOXA4, HOXD1, HP, HPRT1, HRCT1, HSBP1, HSD11B1, HSD17B6, HSP90B1, HSPA12B, HSPA9, HSPB2, HSPB6, HSPB7, HSPB8, HSPH1, HTR2B, HYAL1, HYAL3, HYOU1, ICAM2, ID1, ID2, IFT38, IFT46, IFT56, IGDCC4, IGF1, IGFBP6, IGFL1, IGFL2, IL11RA, IL16, IL17D, IL18R1, IL33, IL34, INMT, INTS2, INTS5, ISCU, ISG15, ITGA11, ITGA5, ITGA9, ITM2A, ITPKB, ITPR3, IVD, JAM2, KANK2, KANK3, KCNA5, KCNAB1, KCND2, KCNF1, KCNJ16, KCNJ6, KCNK6, KCTD5, KHDRBS3, KIAA0586, KIF13B, KIT, KLB, KLF11, KLF15, KLF2, KLF4, KLF6, KLF9, KLHL18, KLHL29, KLK10, KLK11, KLRG1, KRT14, KRT5, KRT6A, LACTB, LACTB2, LAD1, LAMA2, LAMC2, LAMP5, LCMT1, LCN6, LDB2, LDHA, LEFTY2, LEPR, LGALS12, LGALS3BP, LHX6, LIFR, LIMS2, LIN9, LIPE, LMO2, LMO4, LONP2, LOXL4, LPL, LRP11, LRP8, LRRC41, LRRFIP2, LRRN4CL, LTBP4, LTC4S, LY6E, LYL1, LYSMD4, MALL, MANF, MAP2K5, MAP3K1, MAPK8IP2, MATN2, MBOAT7, MED13L, MEIS2, MEOX1, MEOX2, MET, METTL1, MFAP4, MFNG, MFSD6, MICAL2, MIPEP, MLLT11, MMP1, MMP10, MMP11, MMP13, MMP23B, MMP3, MMP9, MMRN1, MOCS1, MPV17, MRAP, MRGPRF, MRPL11, MRPS28, MRPS30, MT1M, MT1X, MTA2, MVP, MXD1, MYCN, MYCT1, MYH11, MYOM1, MYRIP, MYT1, N4BP2L1, NAA20, NAALAD2, NAALADL1, NCOA7, NDN, NDUFV1, NDUFV2, NEK3, NES, NETO2, NEURL2, NEURL3, NFE2L1, NFIA, NFIB, NFKBIZ, NHERF1, NID2, NIPA1, NKAIN1, NKX3-2, NME1, NME1-NME2, NMU, NNAT, NOMO1, NOSTRIN, NPC1, NR2F1, NR2F2, NR3C2, NRXN2, NTM, NUTF2, NXPH1, OAF, OGFOD1, OLR1, ORC6, ORMDL2, OSR1, OXTR, P2RY8, P4HA1, P4HB, PANK1, PAPLN, PARD6A, PARD6B, PARN, PCCB, PCK1, PCOLCE2, PCSK5, PDCL3, PDE1A, PDE2A, PDE4B, PDE9A, PDK4, PDPK1, PDXK, PDXP, PDZD2, PEAR1, PECAM1, PEMT, PER2, PFKFB4, PGAM5, PGD, PGM5, PGR, PHGDH, PHKA1, PI16, PIGU, PIK3IP1, PIP4K2C, PIP5K1B, PIWIL4, PKP1, PLA2G15, PLA2G2A, PLA2G4C, PLAC9, PLAGL1, PLAU, PLAUR, PLCXD3, PLIN1, PLIN4, PLOD1, PLOD2, PLTP, PNISR, PNKD, PNPLA2, PNPO, PODN, POLDIP2, POLR1E, POLR3K, PPARG, PPEF1, PPFIBP2, PPM1E, PPM1G, PPM1H, PPP1R14A, PPP1R15A, PPP1R16B, PPP1R1A, PPP1R3B, PPP2CA, PPP2R2C, PRAF2, PRDM8, PRELP, PREX1, PRKAG1, PRKCD, PRODH, PROS1, PRPF8, PRSS23, PSMD11, PSMD2, PSMD3, PSMD8, PTCHD1, PTGDR2, PTGDS, PTGER4, PTGFR, PTGIS, PTGS2, PTK6, PTPN1, PTPRB, PTPRD, PTRH2, PVR, QNG1, RAB30, RAB31, RAI14, RAMP1, RAMP2, RAPGEF3, RASGRP2, RASIP1, RASL11A, RASL12, RBBP8, RBM5, RBP4, RBP7, RBPMS, RCBTB2, RCC1, REPS2, RFWD3, RGMA, RGS2, RHOJ, RIMS3, RIMS4, RNASE4, RNF213, RNF40, RNFT1, RNFT2, ROBO3, RPL12, RPL13A, RPL18A, RPL31, RPL35A, RPL4, RPL5, RPL7A, RPS13, RPS27, RPS27A, RPS3, RPS3A, RPS6, RPS6KA1, RRN3, RRS1, RUNDC3A, RUNDC3B, RUNX1T1, RUVBL1, RXRA, RYR3, S1PR1, SAA1, SACK1H, SAE1, SALL4, SAMD5, SCAMP5, SCARA5, SCD, SCN3B, SCN4A, SCN4B, SCRG1, SDC1, SDC2, SEC11C, SEC61A1, SEH1L, SELP, SEMA3G, SEPHS2, SERINC2, SERPINA1, SERPINA11, SESN1, SETMAR, SFRP1, SGSM1, SH2D3C, SH2D4A, SHANK2, SHANK3, SHE, SHISA5, SHROOM1, SHROOM2, SLC15A2, SLC16A3, SLC19A3, SLC20A1, SLC25A19, SLC27A2, SLC29A4, SLC2A6, SLC37A4, SLC38A7, SLC39A6, SLC6A8, SLC7A10, SLC7A2, SLC7A3, SLC7A5, SLX4, SMAGP, SMARCD2, SMPD3, SNTB1, SNX11, SOCS2, SOD1, SOD3, SORBS1, SORD, SOWAHA, SOX10, SOX17, SOX18, SOX7, SPA17, SPAG1, SPAG4, SPARCL1, SPATA18, SPP1, SPRY1, SPRY2, SPRYD3, SPRYD4, SRC, SRCAP, SREBF1, SRL, SRXN1, SS18L1, ST6GALNAC4, STAC2, STAU2, STIP1, STK39, STX19, STX3, STXBP6, SULF1, SULF2, SV2B, SVEP1, SYAP1, SYN1, SYN2, SYNM, SYT13, TACO1, TBC1D13, TBC1D24, TCEAL7, TCF7L2, TCN2, TCTA, TDO2, TDRD10, TESC, TFAP2B, TGFB3, TGFBI, TGFBR2, THBS1, THBS4, THSD7B, THY1, TIMELESS, TINAGL1, TLCD1, TLE2, TLE4, TM6SF2, TMEM100, TMEM119, TMEM158, TMEM181, TMEM208, TMEM237, TMEM37, TMEM63B, TMEM88, TMOD1, TMPRSS3, TMT1A, TNFAIP1, TNFSF12, TNFSF4, TNMD, TNS1, TOMM34, TPD52, TPD52L2, TPPP3, TPRG1, TRAF7, TRPS1, TSC22D1, TSC22D3, TSHZ2, TSPAN7, TTC3, TUBA1A, TUBB3, TUBG1, TUSC1, TWIST2, TXNIP, UBE2F, UBE3C, UBFD1, UBN1, UCP2, UGDH, UNC5B, USP13, USP7, UTP23, VAC14, VAMP5, VAV2, VIT, VMA12, VMP1, VWF, WNK4, WNT2, WWP1, XPO5, XPO6, YPEL1, YPEL4, YWHAZ, ZBED1, ZBTB16, ZCCHC24, ZFP36, ZFP36L2, ZFP37, ZKSCAN2, ZNF165, ZNF266, ZNF423, ZNF512, ZNF629, ZNF667, ZNF689
